Paper: PMC12098678
Gene lists read by software from the paper's tables and supplementary files (Rummagene). Names were converted to human gene symbols, whatever the organism studied; row order is not kept.

Column: 41467_2025_59971_MOESM5_ESM.xlsx-Figure_6_D-Unnamed_1; 41467_2025_59971_MOESM5_ESM.xlsx-Figure_6_E-Unnamed_1
Genes (75): ADA ADGRG1 ANGPT1 ANGPT2 ARG1 CA9 CCL13 CCL17 CCL19 CCL2 CCL20 CCL23 CCL3 CCL4 CCL7 CCL8 CD244 CD27 CD274 CD28 CD4 CD40 CD40LG CD5 CD70 CD83 CD8A CRTAM CSF1 CX3CL1 CXCL1 CXCL10 CXCL11 CXCL13 CXCL5 CXCL8 CXCL9 DCN EGF FASLG FGF2 GZMA GZMB GZMH HGF HMOX1 ICOSLG IFNG IL10 IL15 IL18 IL33 IL6 IL7 KIR3DL1 KLRD1 LAG3 LAMP3 MMP12 MMP7 NOS3 PDCD1 PDCD1LG2 PGF PTN TEK TNF TNFRSF12A TNFRSF21 TNFRSF4 TNFRSF9 TNFSF10 TNFSF12 TNFSF14 VEGFA

Column: 41467_2025_59971_MOESM5_ESM.xlsx-Figure_6_D-Unnamed_9; 41467_2025_59971_MOESM5_ESM.xlsx-Figure_6_F-Unnamed_3
Genes (10): ARG1 CXCL10 CXCL11 CXCL9 FASLG GZMB GZMH ICOSLG IFNG TNFRSF4
